Gene lists read by software from the paper's tables and supplementary files (Rummagene). Names were converted to human gene symbols, whatever the organism studied; row order is not kept.

Genes (11): TMEM92, GRAMD1C, PRKG1, GNL2, FBXO33, AIM2, MAP2K6, EBF1, VPS54, RGS17, IL12B
Column: v1.xml-Table_3-Gene

Paper: PMC13583882
